Paper: PMC8916209
Source: Rummagene, which extracts columns of genes from supplementary tables. Genes are given as human symbols even where the study used another organism, and not in the table's order.

Column: hs9-6-e700-s004.xlsx-XF93-Unnamed_8
Genes (50): ABL1, ZFP36L2, JAK1, KDM6A, PAX5, CCND3, SORCS1, FREM2, FLT3, IKZF1, HCN4, ATRX, NF1, PIK3CA, JAK3, KMT2D, TBL1XR1, IL7R, PTEN, ITSN1, PHF6, SMARCA4, JAK2, ZNF217, SH2B3, NOTCH1, DDX3X, FAT1, LEF1, MYC, UBA2, CBL, IDH1, HDAC7, FBXW7, MYCN, EZH2, SERPINA1, SLC25A33, MYB, KMT2C, ERG, SLC5A1, SUZ12, TP53, SPTBN5, SETD2, AKT1, SLC6A18, GATA3

Column: hs9-6-e700-s004.xlsx-XF99-Unnamed_8
Genes (43): MED12, SETD2, AKT1, UBA2, BCOR, SLC6A18, FLT3, NF1, ABL1, PAX5, FAT1, IKZF1, SMARCA4, SUZ12, KDM6A, ETV6, FREM2, USP9X, MYB, JAK3, SLC5A1, NOTCH1, HDAC7, IDH1, JAK2, EZH2, WT1, ASXL2, ZNF217, ITSN1, LEF1, SORCS1, PTEN, ZFP36L2, SERPINA1, TP53, NOTUM, GATA3, KMT2C, KMT2D, CCND3, DDX3X, TBL1XR1

Column: hs9-6-e700-s004.xlsx-XF101-Unnamed_8
Genes (32): JAK1, FLT3, IDH1, ZNF217, NOTCH1, GATA3, SUZ12, JAK3, BCOR, EZH2, CCND3, SETD2, PTEN, WT1, NOTUM, RPL5, ORAI1, KMT2D, SMARCA4, ERG, ITSN1, NF1, IKZF1, PAX5, HDAC7, MYB, KMT2C, TBL1XR1, FREM2, DDX3X, TP53, SERPINA1

Column: hs9-6-e700-s004.xlsx-XF104-Unnamed_8
Genes (33): PAX5, SUZ12, KMT2C, SETD2, TP53, IL7R, JAK1, ZNF217, SMARCA4, PTEN, NOTCH1, KMT2D, USP7, IDH1, ASXL1, EP300, NF1, BCOR, IKZF1, AKT1, ASXL2, SH2B3, KRAS, HDAC7, SLC6A18, SERPINA1, SLC25A33, ERG, GATA3, ITSN1, ETV6, FREM2, LEF1

Column: hs9-6-e700-s004.xlsx-XF106-Unnamed_8
Genes (46): IDH1, SMARCA4, SERPINA1, SLC5A1, KMT2D, NOTUM, TBL1XR1, SPTBN5, NCOR1, KLF9, BCOR, ATRX, NF1, OVGP1, KMT2C, BCL11B, SETD2, SLC25A33, LEF1, IKZF1, NOTCH1, LMO2, ITSN1, PAX5, SLC6A18, ZNF217, GATA3, CREBBP, DNM2, HDAC7, MYC, SH2B3, DDX3X, TP53, SUZ12, FLT3, CCND3, CTCF, FREM2, ZFP36L2, MYB, EZH2, PTEN, UBA2, SORCS1, JAK3

Column: hs9-6-e700-s004.xlsx-XF109-Unnamed_8
Genes (55): IKZF1, ATRX, MYCN, TBL1XR1, KMT2C, AKT1, DDX3X, FLT3, SLC25A33, SH2B3, NOTCH1, IDH1, FAT1, NOS1, KMT2D, JAK2, HDAC7, CBL, CREBBP, UBA2, NCOR1, ORAI1, LMO2, MYC, SMARCA4, JAK1, KLF9, STAT5B, ABL1, NF1, NRAS, SUZ12, ZNF217, ITSN1, TP53, SLC6A18, PAX5, PTEN, ASXL2, BCOR, EZH2, SETD2, DNM2, SERPINA1, MYB, ZEB2, HCN4, SLC5A1, ZFHX4, LEF1, JAK3, KDM6A, CCND3, ZFP36L2, USP9X

Column: hs9-6-e700-s004.xlsx-XG110-Unnamed_8
Genes (41): IL7R, IDH1, SMARCA4, TBL1XR1, DDX3X, PAX5, MYB, SUZ12, SETD2, DNM2, SERPINA1, CREBBP, ABL1, KRAS, AKT1, KMT2D, USP9X, LEF1, JAK3, SH2B3, CBL, LMO2, HDAC7, SLC25A33, TP53, ASXL1, ZNF217, ORAI1, EP300, NOTUM, PTEN, KMT2C, FREM2, SLC6A18, GATA3, NF1, FAT1, JAK2, USP7, IKZF1, EZH2

Column: hs9-6-e700-s004.xlsx-XG111-Unnamed_8
Genes (65): GATA3, BRAF, IL7R, CBL, SORCS1, EZH2, LMO2, ZFP36L2, STAT5B, PAX5, JAK3, ATRX, SLC6A18, HCN4, TP53, ASXL2, BCL11B, USP9X, DDX3X, ABL1, NCOR1, BCOR, MYB, KRAS, IDH1, SETD2, FREM2, AKT1, NRAS, LEF1, CCND3, SH2B3, NF1, UBA2, SLC5A1, ETV6, ERG, HDAC7, IKZF1, USP7, NOS1, JAK1, KMT2D, NOTUM, MYC, TBL1XR1, PTPN11, JAK2, SERPINA1, ZNF217, FLT3, SLC25A33, NOTCH1, ZFHX4, KMT2C, SMARCA4, ZEB2, KLF9, KDM6A, MYCN, SUZ12, PIK3CA, ITSN1, PTEN, FAT1

Column: hs9-6-e700-s004.xlsx-XG115-Unnamed_8
Genes (61): HDAC7, BCOR, CTCF, FREM2, MYB, ERG, CNOT3, SERPINA1, ITSN1, DNM2, KRAS, SH2B3, STAT5B, LEF1, DDX3X, PTEN, PAX5, SLC6A18, SUZ12, KDM6A, KMT2C, UBA2, ATRX, SLC5A1, ZFP36L2, CBL, HCN4, JAK3, ASXL1, USP9X, GATA3, NCOR1, TP53, NOTUM, NRAS, SETD2, AKT1, SMARCA4, TBL1XR1, PHF6, ZNF217, NOS1, USP7, LRFN2, NF1, MYCN, ABL1, EZH2, KMT2D, ASXL2, ZEB2, IKZF1, IDH1, FLT3, KLF9, ETV6, ORAI1, CREBBP, NOTCH1, ZFHX4, SLC25A33

Column: hs9-6-e700-s004.xlsx-XG118-Unnamed_8
Genes (40): FAT1, IKZF1, CNOT3, GATA3, ITSN1, SERPINA1, IDH1, NOTCH1, DNM2, FREM2, KLF9, SUZ12, MYB, SMARCA4, SETD2, KMT2D, TP53, DDX3X, KMT2C, AKT1, ABL1, WTIP, FBXW7, HDAC7, ASXL2, ZFP36L2, LMO2, UBA2, ORAI1, WT1, NF1, EP300, NOTUM, SH2B3, JAK3, PAX5, FLT3, CREBBP, CCND3, ZNF217

Column: hs9-6-e700-s004.xlsx-XG124-Unnamed_8
Genes (59): PTEN, ORAI1, ZFHX4, NOS1, BCL11B, DDX3X, KMT2C, HCN4, SMARCA4, SLC25A33, ITSN1, NF1, KDM6A, NRAS, FLT3, ABL1, ERG, ZNF217, ASXL2, JAK3, ETV6, CREBBP, FREM2, PAX5, JAK2, TP53, FAT1, IDH1, IL7R, SUZ12, IKZF1, KMT2D, CBL, EP300, CCND3, SERPINA1, EZH2, NOTCH1, ASXL1, LMO2, ATRX, MYB, HDAC7, AKT1, ZFP36L2, SETD2, BCOR, SLC6A18, KRAS, LEF1, ZEB2, NOTUM, NCOR1, UBA2, JAK1, TBL1XR1, USP9X, SLC5A1, SH2B3

Column: hs9-6-e700-s004.xlsx-XG125-Unnamed_8
Genes (44): KMT2C, MYB, CREBBP, FLT3, EZH2, IL7R, USP7, BCOR, SLC6A18, ORAI1, FAT1, SLC5A1, CNOT3, WT1, DDX3X, IKZF1, FREM2, HCN4, PAX5, SETD2, SERPINA1, SUZ12, JAK3, SH2B3, ZNF217, NOTCH1, USP9X, IDH1, CCND3, PHF6, TP53, SLC25A33, UBA2, NF1, PTEN, ZFP36L2, GATA3, NOTUM, KMT2D, HDAC7, JAK2, AKT1, PIK3CA, SMARCA4
